Source: Rummagene, which extracts columns of genes from supplementary tables. Genes are given as human symbols even where the study used another organism, and not in the table's order.

Genes (30): CHAF1A, MCM3, BAZ1B, MCM6, POLD3, FEN1, SMC3, MCM5, MCM4, POLA2, SMC1A, MCM2, PCNA, RFC3, MCM7, SSRP1, POLA1, SUPT16H, RFC2, DNMT1, RFC5, LIG1, POLD2, CHAF1B, RFC4, MSH6, POLD1, SMARCA5, MSH2, RFC1
Column: LSA-2021-01186_TableS2.xlsx-SupTable2-Unnamed_2

Genes (1604): RPL6, COLGALT1, DLST, RPS3, KPNA6, ATIC, NAXE, XPO5, GNPNAT1, GATAD2B, ATM, PRPF4, RPS5, SNRPA, ALDH1B1, RPLP2, ECI1, RPL38, ARL2, TIMELESS, HNRNPL, PKM, PFDN5, MYO1E, PLRG1, HMGB3, CHTOP, CMTR1, GCDH, POLR3A, EIF6, STIP1, HNRNPAB, HP1BP3, L2HGDH, SSR4, NDUFAF7, NCAPG, ADK, HUS1, ANP32A, PSMC3, SRRT, CALR, UQCRC1, DFFA, THUMPD1, PPIH, DSG1, ACTN1, NUP210, MRPL10, DNAJC7, RAB7A, RREB1, LANCL1, SLC25A6, ANLN, NT5C2, GSTO1, NDUFB10, WDR18, AQR, ERH, TOMM34, ETFA, S100P, PSMD2, GTF3C5, RPRD2, S100A9, DAD1, WDHD1, RNASEH2C, BCAS2, SEPHS1, GEMIN4, SMC1A, TIPIN, HSD17B4, GTPBP3, PMPCA, HADHB, AIFM1, PHB2, S100A4, PCNP, PELP1, CDK2, NOLC1, RPP30, AK4, MRPL22, SRCAP, SRSF7, GOLT1B, TMPO, TACO1, IVD, RPL18A, SUPT6H, LGALS3, COTL1, DNAJC9, HNRNPA1, RAD9A, HNRNPH3, RNF213, TOP2A, UBE2M, DUSP3, POLG, RPA2, HSD17B11, SRSF3, AKR1B1, ZNF429, LARS1, PSMB3, LAS1L, CEBPB, MBD3, GTF2E1, HAL, RAI1, CFDP1, FKBP5, SF3B4, UBA2, IDH3G, HNRNPLL, DLAT, LGALS7, RCC2, EFTUD2, PMPCB, SUPT16H, RPS3A, SPRYD4, PUF60, AKR1C3, SCAF11, RPL29, BRD4, RBBP7, BABAM2, KPNA2, ANXA1, MRPL14, RPL4, PRKDC, RPL36, NAP1L1, ATAD5, CCT5, CDC37, KIFC1, ASPM, ATAD2, OGFOD1, PFKP, ACAA2, SPAG7, DTL, MMUT, DCAF1, PA2G4, MRPS23, ACAT1, ACSL4, UBXN7, MTHFD1L, GTF3C1, CDKN2AIP, CUL2, ADNP, KPNB1, STOM, SLC35F3, FAHD1, UTP18, HSPE1, AASDHPPT, POLA1, WDR3, RFX1, PSME3, RPN1, ABCB7, TKFC, C1QBP, CDK1, ATP5F1C, ATXN2L, THNSL1, MSH2, SBDS, PFN1, RPS2, PSMD1, RPN2, PHF14, MEN1, LETM1, PDCD4, SF1, NARS1, TCOF1, CCT4, BCCIP, PIP, NDUFV2, YWHAB, PNPT1, PPP2R1A, CSTF2, SND1, MPST, EIF4A3, RBM14, ECPAS, SUGT1, SERPINH1, DDX59, TUBB, TEFM, TNPO1, GINS3, HARS2, NDUFA2, TONSL, KDSR, PPP4R3A, INTS9, BPIFA1, DNAH12, HBA1, TGM2, SMTN, CTBP1, SBNO1, SNRPE, PCCB, ZNF3, PRDX5, DHX15, ZMYM2, MSH3, YWHAZ, USP5, RECQL5, ASS1, KIF4A, PIR, ELAC2, DDX42, RBFA, LRRC41, ANXA3, CUL1, TOMM40, GATAD2A, HSPA8, PRDX2, SRBD1, EPPK1, PHGDH, SAMD1, CLPTM1L, DDX6, RPL27, MBD2, EMG1, CBR1, EIF4H, GTPBP4, ZNF148, ACOT7, DDB2, HNRNPH2, AKR1D1, HNRNPD, TK1, OPA1, PLEC, VARS1, HNRNPA0, PPP1CB, FLNB, NPM3, IBA57, HTATSF1, GPI, PAF1, CHERP, DDX1, HDAC2, GINS1, HMGN5, MID1IP1, PHB1, COASY, NUP160, CLNS1A, NANS, DCD, RPS8, PDCD6IP, TAGLN2, DHX30, PNN, PRPF3, SAE1, SUPV3L1, SNRNP40, NDUFV1, TXNDC17, SMC3, KYAT1, PRIM1, ZNF66, MORC3, PDK3, RPL17, PCCA, EIF3L, DCXR, CCNA2, DHRS4, NDUFS1, DIDO1, TARS1, RBM10, MLH1, TMEM109, TRIM33, GTF2F1, MED30, SF3A3, DNAJC19, HIBCH, DPM1, STUB1, DTYMK, USP48, UBR5, RUVBL2, NNMT, NDUFA6, ACSS2, CCT6A, HNRNPUL1, HINT2, VDAC2, PDCD5, LDHB, SSRP1, ILF2, INTS7, BZW1, MAP4, CDSN, PPM1G, WDR36, ABHD10, CCT8, POLE3, MTREX, SNRPB2, DARS1, ESYT1, PPP1R10, TUBA1B, ETF1, RPL13, NUP50, DKC1, CBX3, NFATC2IP, SERPINB3, NDRG1, SMC2, FASTKD5, EXOSC5, IPO5, AK1, UHRF1, SMARCAD1, RPL7, TRMT1, RPL32, PDHB, GADD45GIP1, GTF3C3, DECR1, SNRPD1, CLPX, UBE2C, HCFC1, LYZ, CSTA, RAP1GAP, PARG, PRPF31, POLE2, GRPEL1, PRR4, LTF, COQ8A, INTS2, DDOST, MCM5, NGDN, RPS20, SF3A1, RPL12, CPT2, XPO1, INTS6L, NIPSNAP2, ATP5PO, SLC25A11, FOXRED1, MCMBP, CNBP, MGME1, RTCB, SLC25A24, SUPT5H, RPRD1A, LYAR, DSC1, KDM3B, GBE1, GFM1, ATRX, MRPL34, NCBP1, ECT2, PCK2, RPL30, NDUFS2, ORC3, GRB7, TOP1, NCAPG2, UROD, NUP155, MRPS28, XPO7, RPS9, IPO9, MGST3, STAG2, NTMT1, H3-7, CPSF7, RPL19, LMNB1, ATP5MG, MATR3, PRC1, MTHFD1, CDKN2A, MUC5B, GLS, MT-ND4, MTHFS, MMS22L, SMU1, CIT, LACTB2, NSMCE3, LRWD1, SHMT1, ZNF629, FUS, RPL31, ANXA11, SFXN3, MRPL23, BPTF, PSMD3, RPL28, AAAS, ZBTB40, DLD, SLC25A3, ACACA, MRPS18B, TCERG1, WDR76, PIGR, BAG2, METTL17, CUTC, UBTF, SF3B3, H3-3A, PGLS, ECHS1, CLPP, ASNS, CPSF1, CDC45, TFAP4, DBT, DDX23, COQ9, MRPS22, SMCHD1, MTA2, MRPL43, GPD2, CCAR2, UNG, ALDOA, SPR, ALDH6A1, TMEM126A, SFXN1, BCS1L, CNN2, RPL22, AK2, PAFAH1B2, TPR, RPL27A, NAMPT, CAD, SMARCA5, COX5A, IARS1, PSMD11, OXNAD1, RFC4, ELAVL1, UBE2N, GLYR1, RNASEH2A, CUL4B, VPS35, APRT, PSIP1, FEN1, DEPDC7, SMARCC2, LRPPRC, RACGAP1, COPA, TTN, ETHE1, NXF1, POLA2, ATP5PD, MTA3, BLVRB, CLIC1, WDR70, HINT1, ADAR, FKBP1A, BAG6, MRM1, TARDBP, RPL7A, SEC22B, IARS2, EEF1D, KHDRBS1, SP1, COPG1, WDR5, RFC2, MTAP, ALDH9A1, MRE11, PMVK, PSMG2, SRSF10, INTS1, SIN3A, TCEA1, SFPQ, H2BC17, NEDD8, DDX50, MTIF2, HEATR3, RFC1, CSE1L, HSPBP1, FAM162A, PTCD1, IDH3B, CALML5, TLK2, RIF1, UBA1, SDHA, SNRNP70, OXCT1, PABPN1, PAM16, PEBP1, PSMB2, HSPA4L, RAB14, POLR2H, GTSE1, NFS1, TAMM41, BRIX1, UBE2S, NSUN2, ALDH18A1, RPL14, PIAS1, RPS15, YWHAG, NFIA, PPIB, COPS3, H2AC6, PDCD11, RNMT, RPS15A, GPKOW, CBX5, LUC7L3, UBE2I, KIF2C, IMPDH2, TMEM33, CPNE3, EXOSC10, ERAL1, PPOX, DAZAP1, ASF1B, TXN, NOP56, ADRM1, HNRNPH1, NACC1, SRI, HSP90AA1, RMDN3, CYB5R3, TRRAP, RPS13, EEF2, NOL6, GSTK1, APEX2, H1-5, USP39, RAD50, CCDC51, H2AC21, SERPINB12, FECH, CPSF6, NIPSNAP1, NBN, SDHB, USP14, ZNF326, NOP9, PSMD5, MRPL2, TP53BP1, COQ8B, BLVRA, CROCC, DDX47, MRPL53, AARS2, LBR, MTO1, CORO1C, PPIF, H1-4, SLC25A13, QRICH1, DMBT1, TST, BUB3, HSPH1, SFN, PSME1, SEC61B, EIF2AK2, PAICS, CTNNBL1, SNRPC, PARP2, U2AF1, NOP2, RPS25, NDUFA9, MYG1, S100A16, PSME2, LTA4H, KYNU, TNFAIP2, MORC2, PDCD6, PTDSS1, SYNCRIP, CDYL, KIF20A, TIMM13, ADCY5, BPHL, RNASEH2B, EIF3F, SF3B2, PRORP, NIT1, PWP2, BARD1, HMGA1, HSP90B1, CENPV, H2AX, FBXO22, DYNC1H1, SEC24C, OLA1, HUWE1, EIF3A, KLHL35, CLSPN, ATP5F1B, USP3, CCT2, ZNF207, MRPL18, TALDO1, UQCR10, UBE2T, CDCA7L, ATP5PB, SCN7A, SUCLG2, ZC3H11A, DDX18, ABCB10, NUP107, PDE12, PLIN3, SUMO1, NELFCD, PDIA6, VIM, WDR82, PBRM1, PSMA2, RAD23B, NIT2, PRIM2, CMAS, RCC1, ATAD3A, POLRMT, MGMT, PSAT1, TTC38, NDUFAF3, SRP9, EXOSC7, GTF3C4, POLR2A, CRNKL1, SLF1, ATAD3B, PPME1, IDI1, KIF23, OCIAD2, HDGF, HNRNPA3, KDM5C, SF3B1, AGMAT, CCNH, CMSS1, IPO7, AHSA1, SPRR3, ECH1, MRRF, MDN1, NNT, PIAS2, HNRNPUL2, TUBB6, FUBP1, HMGB1, MT-ATP6, ADSL, G3BP1, PAXX, ZNF24, KARS1, RBBP8, NCAPD3, PSMC6, EXOSC9, AFG3L2, ACOT9, H1-10, VCP, POLR2E, PDIA4, SRSF9, ACSF2, MCCC1, EPRS1, SHMT2, TRIM24, COX7A2, IFI16, CACYBP, CDYL2, CHD4, H1-0, MRPL12, SMS, DDX24, JUNB, ERCC3, OGT, MRPS31, MT-ND5, HDHD5, RBM12, DDX39B, MMAB, TKT, RPS17, SARNP, SHROOM3, PRDX3, U2AF2, RAD1, POLD1, XRCC6, TPX2, RPS6, CANX, TOR1AIP1, CTR9, SERPINB6, BCKDHA, FSCN1, CELF1, TRNT1, POLD3, RMI2, RPS23, DHX16, PARK7, ACTL6A, NPM1, FBL, PPL, GDI2, YWHAQ, GTPBP10, SERPINB8, XPOT, PICALM, BOLA2, RALY, FUBP3, KDM3A, GET3, NUCLEOLIN, RBM39, VAMP5, CAND1, ERMP1, GAP43, NELFB, LMNA, VDAC1, DNM1L, STAT3, HNRNPK, CHCHD3, MIF, HSPA9, PAPSS1, SLC4A1AP, KHSRP, ZNF384, MPO, TLK1, GMPS, VWA8, MTHFD2, CPS1, PLAA, S100A10, U2SURP, HIBADH, SNRPD3, PDHA1, LMAN1, FABP5, RTF1, PIGS, CMBL, PITRM1, PTGR3, CHAF1B, BYSL, LASP1, SART3, YARS2, SLC25A4, PRDX4, MRPL21, TBL3, FH, HSPA5, POLE4, IDH1, JUP, RPS10, RPS7, UCHL5, CGNL1, ZFP91, SNU13, MCM7, RFC5, RPL23A, COX5B, RANBP3, CDCA5, SMC4, RACK1, RPSA, FAM111A, FDPS, WRN, MCM3, HSPA4, SURF4, NACA, ARL14EP, TGM3, MMS19, NDUFS3, NONO, RAVER1, HNRNPU, LCN1, PSMD8, SOD2, RXRB, CPSF3, INTS4, SKI, FLNA, DHX36, PRPF8, SPTAN1, CSTF3, NSMCE1, EEF1E1, RPS11, SSB, CMPK1, RPL9, MRPS34, SLIRP, BANF1, TPI1, CSNK2B, STRAP, MRPL11, MAPRE1, TECR, TSR1, TCP1, HNRNPDL, CAT, MT-CO2, PSMB1, PPA1, ETFB, RTRAF, CASP1, ARPC3, FLYWCH2, PSMB4, THRAP3, ABCF1, PC, GOLGA2, ZFC3H1, TXNL1, HNRNPA2B1, NOC3L, DHX38, KRT6B, CARM1, METTL15, TRIM28, RARS2, ALDH5A1, GNL3, MAU2, WDR75, HK2, GLO1, PSMB6, RAN, TRMT112, ANAPC7, POF1B, EIF2S1, RBM19, CHTF18, NOSIP, PTPMT1, RPL10A, SBSN, GTF2A2, MCM2, SORD, NOP58, MRPL17, MCM4, TRMT10C, XAB2, MTA1, CBR4, RPS18, CSTB, GPRC5A, PRPF6, PUS7, ARF4, TRAP1, NIBAN2, ELOC, HAT1, EIF1, TUBA4A, ANXA7, RPL15, PSMA7, HSPB1, EBP, ATP5MF, MRPL39, SKIC8, UTP25, INTS13, PDIA3, UBL5, SUCLG1, PRDX1, ILKAP, S100A6, GALE, LDHA, MDH2, POLDIP2, EIF4G1, TMEM14C, PCLAF, DNAJC8, PDPR, ACADM, INTS14, UBQLN4, SEC61A1, ACAT2, NLN, EXOSC8, SLF2, MYH9, MCM10, SRM, PSMD12, ARPC4, API5, PSMG1, ALDOC, NADK2, TSFM, EBNA1BP2, CFL1, CSRP1, ELOB, AUH, TUFM, EDF1, ATF7IP, RPS19, MRPS7, RBBP4, NUSAP1, GTF2F2, APEX1, ARG1, CPSF2, TIMM50, PTCHD3, ACO2, MRPL15, AKR7A2, TOE1, SERPINB5, SLC25A10, DEK, PRMT1, OAT, NUMA1, CDC23, RNH1, RRP12, COX6C, NARS2, RPL5, ORC5, PARP1, RPS4X, PCBP1, CS, NDUFA5, ACAD10, NELFA, NUDC, INCENP, KIF2A, ANP32B, RPL21, AKR1A1, MBOAT7, TAF6, AZGP1, GOT2, RTF2, ZNF721, BRCA1, EXOSC2, TRA2B, LRRC59, PUS1, CDC42, NDUFA13, PTCD3, MED14, EXOSC3, HSD17B10, CDC5L, NUP205, HSDL2, LAP3, NUDT21, DCLRE1A, PNP, RPS24, GINS4, ADSS1, PUM3, CENPF, NDUFS8, RAB10, DAXX, RPL3, TXNRD2, TXNIP, TIMM44, HSP90AB1, CHMP1B, DUT, KDM1A, MYO9B, NUP98, SLC25A5, FOXK1, PYCR2, ERCC4, GM2A, UGDH, TOPBP1, MRPL4, PYCR1, TSLIG3B, PDS5B, AARS1, TUBB3, MRPS9, PGD, RPA1, FANCA, MRPL49, TFB1M, ATP5F1A, RECQL, DHX37, PNKP, NUP153, COX4I1, MRPS27, HSD17B8, PRDX6, TOP2B, TLN1, HDAC1, MCM6, ZNF644, CBX1, MDC1, VWA5A, LIG1, PABPC1, GALK2, RO60, ANXA5, PGK1, TRIP12, DNAJA3, TARS2, PSMA3, CAPG, RNPEP, EEF1G, UPF1, SMARCA4, BAZ1A, TRIM25, CAPZB, EIF5A, GLRX5, DPY30, PFDN2, TOMM70, TXNRD1, FDXR, PTGR1, CUL4A, PABPC4, POLE, SART1, IPO4, SNRPF, STOML2, CYC1, HNRNPF, FASN, MAGED2, UQCRC2, RCOR1, DDX46, DNAJC17, ACADVL, RPS21, MRM3, CDK7, RAD18, DNMT1, MTCH2, DNAJB1, CCT7, PSMC5, LYPLA1, S100A11, TUBA1C, LYRM7, OTUB1, H4C1, FLAD1, SRP14, NIPBL, SQOR, CHD8, COIL, POGZ, MACROD1, BID, SMC6, VDAC3, CBR3, SYMPK, MACROH2A1, UTP4, MTPN, NDUFAF4, NME1, RPS14, RFC3, DDB1, GNAI3, COPB1, GCN1, PES1, CPNE1, CWF19L1, GRSF1, SPTBN1, S100A8, PPA2, RPL8, CSTF1, DDX27, PDS5A, EIF2S2, RPL35A, CLTC, MCCC2, BCLAF1, DDX21, CUL3, GALK1, REPIN1, USP11, HNRNPM, CCT3, TCF20, EFHD2, IRF2BP2, ME2, GNE, NDUFA10, RPL18, FANCI, DRAP1, RNF40, BAZ1B, GANAB, UTRN, GLRX3, ZFR, BCKDK, GTF2E2, ESD, ACOT13, RPLP1, SSR1, POLR2B, MRTO4, HLTF, TEX10, ACAD9, FTO, SMARCA2, XRCC1, NCBP2, RPL34, HEATR1, CDC73, RSL1D1, FANCB, MRPS2, RAD21, MPG, GAPDH, CHORDC1, ADSS2, BLMH, GRHPR, MRPL3, TRMT1L, ILF3, ARCN1, RPS12, ACACB, MKI67, WDR74, ABHD14B, PYGL, PPP1R8, OGDH, HADH, INTS3, XRCC5, CHAMP1, SUB1, HMGCL, H3C15, CTSG, IQGAP1, ENO2, IDH2, RPL35, ENO1, DHX9, S100A7, NPLOC4, EXOSC6, RPL24, BCAT2, ORC2, MACF1, ACLY, KATNAL2, WIZ, GSTM3, FARSB, IDH3A, PSMA4, CASP14, MYBBP1A, TTLL12, ALYREF, AK3, EHMT2, DSP, GPS1, BTF3, GTF2B, LMNB2, HMGB2, LMO7, DARS2, RUVBL1, NLE1, RSF1, RBM42, FASTKD4, SERPINB4, P4HB, PSMA5, SNRPD2, AURKB, SERBP1, HSPD1, AHCY, ISOC2, ZMYM4, EXOSC4, AIMP2, TFRC, DAP3, RPL37A, NUP85, RPA3, SNW1, MAT2A, KIF5B, METTL3, RPS16, SNRNP200, MAT2B, PRPF19, SYNRG, ANP32E, THOC2, OAS3, MCU, SSBP1, PTBP1, USP7, SUCLA2, ALG3, EEF1B2, WAPL, MSH6, LRIF1, CKB, PFAS, BPNT1, CHD3, CHAF1A, PRMT5, TFAM, RARS1, MRPL19, NIFK, WRNIP1, VRK1, NUP62, PSMA1, ATP2A2, LARS2, PTGES3, XRN2, BLM, HELLS, DNAJA1, RBM28, AIP, HNRNPC, CARS2, NAT10, RPL11, SLC25A1, DDX39A, MRPL38, GRWD1, GAR1, DIS3, TOP3A, SLC27A2, SARS2, ABHD11, ANXA4, GFM2, PGAM5, YWHAE, APOC3, KPNA1, FKBP4, DDX17, SETDB1, SDR39U1, NT5DC1, MRPL37, RRM1, POLD2, EWSR1, NASP, PML, KIAA1958, PRPS2, CCAR1, NUP93, SMC5, HNRNPR, RAE1, THOC6, POU2F1, SRRM2, PFKL, CTNND1, HADHA, NPEPPS, PNPLA8, PSMA6, LUC7L2, BRD3, CTSD, EHMT1, DDX5, DHTKD1, GAS1, TMCO1, FANCD2, CTBP2, PCNA, MSN, SRSF1, IK, VCL, PGK2, PCMT1, CRYZ, ACADS, NUP37, ACP1, GART, ALDH7A1, PCBP2, SMARCE1, PDHX, NCOR1, NOC2L, HACD3, AHCTF1, GTF2I, POLK, RNF20, KRT18, PPIA, CRNN, PSMC1, RPRD1B, BAX, MRPL58, RPL23, HPDL, GHITM, RBBP5, PSMB5, SNRPA1, IMMT, NDUFS7, ECI2, NDUFB4, AHNAK, WDR12, XPO6, OXA1L, KAT7, KDM2A, TFB2M, LONP1, NABP2, KIF22, PGM1, SERPINB1, LIG3, ACSF3, ATR
Column: LSA-2021-01186_TableS1.xlsx-SupTable1-Gene_names

Paper: PMC9906048
